Source: Rummagene, which extracts columns of genes from supplementary tables. Genes are given as human symbols even where the study used another organism, and not in the table's order.

Genes (7): C7 C3 C5 C9 C6 C4A C2
Column: v1.xml-Table_2-Sample; v1.xml-Table_4-Sample_ID

Paper: PMC13623988
